Paper: PMC11462074
Gene lists read by software from the paper's tables and supplementary files (Rummagene). Names were converted to human gene symbols, whatever the organism studied; row order is not kept.

Column: ECE3-14-e70400-s001.xlsx-All_branch_chi2_fdr_out_sort-The_list_of_the_rapidly_evolving_genes
Genes (976): A2M, A2ML1, AAGAB, AASDH, AASS, ABAT, ABCB5, ABCC12, ABCF1, ABCG8, ABHD14B, ABITRAM, ABL1, ABTB1, ACAA1, ACADSB, ACCS, ACKR3, ACOT11, ACOX1, ACSBG1, ACSL5, ACTRT3, ADAM2, ADAMTS20, ADAT1, ADCK1, ADGRG5, ADIPOR1, ADRA1B, ADRA2A, AFF3, AFP, AGA, AGAP2, AGO1, AGPS, AHI1, AHSG, AK4, AK5, AKAP3, ALDH3B1, ALLC, ALOX12B, ALPL, AMOT, AMOTL1, ANKEF1, ANKRD12, ANKRD13D, ANKRD53, ANKRD66, ANKS3, ANPEP, ANTXR1, ANXA10, ANXA5, APC, APLNR, APOLD1, APP, AQP2, AQP4, ARB2A, AREG, ARHGAP10, ARHGAP12, ARHGAP27, ARHGAP36, ARHGDIG, ARHGEF1, ARHGEF18, ARMC3, ARMC6, ARMCX5, ARMH1, ARMH4, ASCC1, ATF6, ATG101, ATG2A, ATP10D, ATP13A5, ATP6V1H, ATXN7, AUP1, AVEN, B3GALT5, B3GAT1, BANF2, BANK1, BARHL2, BATF2, BBOF1, BBS10, BBS2, BBX, BCL2L13, BCL2L15, BCL2L2, BCO1, BCO2, BDKRB1, BEST2, BEX5, BICD2, BICRAL, BLK, BLM, BLTP1, BMP4, BMP7, BPIFB2, BPIFC, BRD2, BTN1A1, BUD13, C4BPA, C8B, C8G, CABP4, CACNA1S, CALB1, CALCA, CALCRL, CALN1, CAMKMT, CAMSAP2, CAPN11, CAPN12, CAPN8, CAPNS2, CAPZA3, CASP1, CASP8AP2, CASR, CATSPERG, CBLL1, CCDC110, CCDC14, CCDC183, CCDC188, CCDC194, CCDC28A, CCDC39, CCDC50, CCDC61, CCDC68, CCDC73, CCER1, CCNF, CD177, CD274, CD300LG, CD3D, CD44, CD8A, CD8B, CD93, CDC14B, CDC37, CDC37L1, CDCA7L, CDHR3, CDK11B, CDK20, CDKN1A, CDT1, CEACAM1, CEL, CEP126, CEP290, CERS2, CFAP161, CFAP184, CFAP298, CFAP45, CFAP54, CFAP92, CFAP97, CFP, CHMP4B, CHRNA4, CIITA, CIMAP1A, CIMIP4, CKAP4, CLEC7A, CLHC1, CLIP4, CLPB, CLUH, CMKLR1, CMTM2, CNGA1, CNGA3, CNOT10, CNOT11, CNP, CNTNAP2, COL19A1, COL1A2, COL21A1, COL22A1, COL4A4, CP, CPA6, CPD, CPLX3, CPT1A, CRACR2A, CRAMP1, CRB2, CREB3L2, CRKL, CRTAC1, CRYBB2, CRYGC, CSAD, CSNK1G1, CSPG5, CSRNP3, CSRP1, CSTF3, CTHRC1, CTNND1, CUL4A, CXCL17, CYBA, D2HGDH, DAZL, DBX1, DCBLD1, DCDC1, DCDC2, DCDC2C, DCHS2, DCK, DCSTAMP, DDX21, DDX25, DDX52, DEFB115, DEFB123, DENND4A, DENND5B, DHX16, DHX37, DICER1, DLGAP5, DLL4, DMRTC2, DNA2, DNAH1, DNAH10, DNAH14, DNAH17, DNAH2, DNAH6, DNAH7, DNAH8, DNAH9, DNAI3, DNAJC12, DNAJC27, DNAJC5G, DNHD1, DOCK8, DRC12, DRP2, DSTYK, DTNA, DTX3L, DUSP18, DYNC1H1, DYSF, EARS2, EDA2R, EDDM13, EFCAB10, EFCAB11, EFCAB6, EFHC2, EFS, EIF2B3, EIF2B5, EIF5B, EMID1, ENPEP, ENPP2, ENTHD1, ENTPD4, ENTR1, EPB41, EPB41L1, EPB42, EPPK1, ERCC4, ERICH6B, ESPN, ESPNL, ETNK1, EVC, EXOG, EXOSC3, EXT1, FAHD2A, FAM114A2, FAM171A1, FBLN1, FBLN7, FBXO15, FBXO24, FBXO34, FBXO5, FBXW10B, FCF1, FCN1, FEV, FGA, FGF10, FGF5, FHL5, FLOT2, FLT3, FLVCR2, FMNL2, FMOD, FNDC1, FOLR2, FOS, FRMD4A, FRMD6, FRMPD1, FSCN3, FUT1, FUT4, FUT9, FZD10, G2E3, GABPB2, GABRA6, GABRB3, GABRR3, GARIN1A, GATAD2A, GATD3, GBA2, GCC2, GDF10, GDF3, GDPD2, GDPD4, GEMIN8, GFM2, GFOD2, GGA3, GHRL, GJB7, GLMP, GLYATL3, GNG2, GNL3, GORASP1, GOT1L1, GP6, GPHA2, GPKOW, GPR137B, GPR141, GPX5, GRIA3, GRID1, GUF1, GUK1, GYPC, H1-0, HACL1, HAUS1, HAUS6, HAUS7, HAX1, HELQ, HEPHL1, HERPUD2, HIF3A, HIVEP2, HIVEP3, HK1, HLTF, HNRNPUL2, HOXD8, HP, HPS1, HPS5, HRCT1, HSD3B1, HSPA12A, HSPA1L, HSPB3, HSPB9, HTR1D, HYDIN, IAH1, IAPP, IBTK, IDE, IDH3A, IDO1, IFFO2, IFRD1, IFT122, IFT54, IGFLR1, IGFN1, IGSF9, IHO1, IKBKB, IKZF2, IL10, IL10RB, IL17F, IL1R1, IL1R2, IL27RA, IL31RA, IL7R, IMPA2, INF2, INO80, INPP1, INPP5E, IP6K3, IPO4, IPPK, IQGAP1, IQSEC3, ITGA2, ITGA8, ITGA9, ITGB1BP1, ITGB1BP2, ITGB3, IYD, KAT6B, KCND3, KCNH4, KCNJ9, KCNN2, KCP, KCTD6, KDM5B, KHNYN, KIAA2013, KIF19, KIF2A, KIRREL2, KLF11, KLHL13, KLHL24, KLHL9, KLK4, KLK7, KMT2B, KNDC1, KNOP1, KPRP, KRI1, KRT77, KRTAP3-1, LAMB1, LAMB3, LCOR, LDAF1, LEPROT, LGALS3BP, LGI4, LHFPL1, LIPI, LLGL1, LMBR1L, LPIN2, LPO, LRCH3, LRIG2, LRRC4, LRRC51, LRRC52, LRRC55, LRRC8E, LRRC9, LRRCC1, LRRIQ4, LSM11, LSM12, LY6G6F, LYZL4, MAEA, MALSU1, MAN2A1, MANSC1, MANSC4, MAP2, MAP3K11, MAP3K20, MAP4, MARVELD2, MAST2, MAX, MBD3L1, MBD4, MBD6, MBOAT2, MBOAT4, MCF2L, MDH1B, MDP1, MED1, MEI4, MEIS3, MERTK, METTL24, MEX3B, MGRN1, MIB1, MIEF2, MKNK1, MLIP, MMP12, MOGS, MPC1, MPDU1, MPG, MPP3, MR1, MRPL28, MRPL40, MRPS27, MRPS9, MS4A14, MSRB3, MSTO1, MTHFR, MUC16, MVD, MYCBPAP, MYH6, MYO7B, MYORG, NAP1L3, NAPG, NCR1, NDUFA10, NDUFV3, NECTIN2, NECTIN4, NEIL3, NEK11, NFRKB, NIN, NINJ1, NINJ2, NIPA1, NKAIN1, NKAPD1, NLRP10, NOS3, NOSIP, NOX1, NPFFR2, NPTXR, NPW, NQO1, NR2E1, NR6A1, NRP2, NRXN3, NSD2, NSMCE2, NTF4, NTHL1, NUDT12, NUDT7, NUDT9, NUP62CL, NUP88, OBSCN, OCEL1, OCLN, ODAD2, ODAD3, OGFOD2, OLFM1, OLFML2A, OOSP2, OPN1SW, OR10AD1, OR10J1, OR10R2, OR1D5, OR1Q1, OR2A5, OR2AE1, OR2C3, OR2J2, OR51E1, OR52I2, OR5A1, OR5T1, OR6B1, ORC4, OSBP2, OSGIN1, OSTM1, OTOP1, PADI1, PADI3, PAIP1, PAPPA2, PAQR8, PARP10, PATJ, PAX3, PC, PCBP3, PCCB, PCDH9, PCDHA13, PCSK6, PDCD2, PDCD2L, PDE12, PDE3A, PDE4DIP, PDE8A, PDE8B, PDHA2, PDILT, PES1, PFN3, PHF10, PHF24, PI4K2A, PI4KA, PIGX, PIK3C2G, PIN1, PIP4K2A, PITPNM2, PLA2G2A, PLA2G6, PLAC1, PLAUR, PLBD1, PLCE1, PLCH1, PLXNB1, PNLDC1, PNPLA8, POC5, PODXL, POLG2, POLK, POLN, POLR1C, POLR1E, POMGNT2, PPEF1, PPL, PPP1R14D, PPRC1, PRDM6, PRELID1, PROSER2, PRR29, PRR5L, PRTN3, PRUNE1, PSD4, PSMA8, PTCH2, PTCRA, PTH, PTP4A3, PTPN12, PVRIG, R3HDM1, RAB18, RAB22A, RAD18, RASAL2, RASL10A, RASL10B, RASL11B, RASSF7, RAVER1, RAVER2, RBKS, RBL2, RBM34, RBM41, RBPJ, RCOR1, RCSD1, REG3G, RERE, RFC1, RFC3, RFTN2, RHAG, RITA1, RNF103, RNF207, RNF216, RNF8, RNPEPL1, ROPN1L, RPL3L, RPS6KA2, RPS6KA5, RPS6KC1, RRBP1, RSPH1, RSPH14, RSPH6A, RSPH9, RTF2, RXFP1, RXRA, RXYLT1, S100A2, SALL1, SAMD7, SCARA3, SCARA5, SCD5, SCN10A, SCN7A, SCUBE2, SCUBE3, SCYL2, SDR16C5, SEPTIN1, SEPTIN4, SEPTIN9, SERPINA11, SERPINB12, SERPINE3, SESN2, SFSWAP, SGSM2, SH3TC2, SHCBP1, SHMT2, SHROOM4, SIK2, SIRPB2, SIRT2, SIX3, SKA2, SLC10A2, SLC16A5, SLC16A8, SLC1A7, SLC22A11, SLC25A10, SLC25A16, SLC25A4, SLC26A2, SLC26A8, SLC35A4, SLC37A4, SLC45A1, SLC45A2, SLC45A4, SLC5A5, SLC66A1, SLC6A13, SLC71A2, SLCO5A1, SMIM17, SMPD1, SNX15, SOX13, SPACA9, SPAG8, SPATA9, SPATC1L, SPATS1, SPIDR, SPMAP2L, SPNS1, SPNS2, SPOUT1, SPSB3, SRFBP1, SRMS, SS18L1, SS18L2, SSBP2, STAG1, STAG3, STARD9, STING1, STK11, STK24, STKLD1, STON2, STPG1, STRA8, STX5, STXBP2, SUN5, SURF2, SUSD4, SYNE2, SYNE3, SYT11, TACR3, TAF4B, TAF7, TAF7L, TAF9B, TAOK2, TAS2R1, TAS2R10, TASOR, TBATA, TBC1D1, TBC1D16, TBC1D22B, TBC1D24, TBC1D5, TCOF1, TDP1, TDRD12, TECPR1, TEKT2, TEP1, TET3, TEX22, TEX30, TEX46, TEX47, TFAP2E, TFEB, TFIP11, THADA, THEM4, THOC5, THSD7A, TICAM2, TIGD7, TINAGL1, TLE4, TLR5, TMC5, TMC7, TMCC2, TMED8, TMEM106A, TMEM109, TMEM125, TMEM135, TMEM163, TMEM174, TMEM201, TMEM216, TMEM250, TMEM253, TMEM266, TMEM39B, TMEM43, TMEM59, TMEM94, TNC, TNFAIP8, TNFSF10, TNRC6C, TNS4, TOM1L1, TOP2B, TPO, TPPP2, TRANK1, TRIM36, TRIM41, TRIOBP, TRMT10B, TRMT5, TRMT9B, TRPS1, TRRAP, TSGA10, TSSK4, TSSK6, TTC12, TTC19, TTC21A, TTLL11, TTLL5, TTLL6, TTN, TUT7, UBA5, UBAP1L, UBLCP1, UBXN6, UPF3A, UPK1B, UQCRB, UQCRC2, URGCP, USH1C, USHBP1, USP2, USP32, USP4, UVRAG, VANGL1, VGLL4, VLDLR, VN1R1, VNN1, VPREB1, VPS13B, VSTM1, VTCN1, VWA8, VWCE, WDR25, WDR38, WDR41, WDR6, WDR73, WDR75, WFDC8, WLS, WNK1, WNK2, WNK3, WSCD1, XG, XRCC5, XRRA1, YAE1, YDJC, YEATS2, YPEL1, ZBTB40, ZFAND1, ZFAND4, ZFP92, ZMYND15, ZNF142, ZNF268, ZNF304, ZNF32, ZNF350, ZNF383, ZNF385A, ZNF385D, ZNF502, ZNF507, ZNF511, ZNF518A, ZNF541, ZNF593, ZNF622, ZNF654, ZNF711, ZNF831, ZNF852, ZNF891, ZP3
